Source: Rummagene, which extracts columns of genes from supplementary tables. Genes are given as human symbols even where the study used another organism, and not in the table's order.

Genes (9): FUS, KMT2A, MEF2D, MLLT10, NUP98, NUTM1, PAX5, TCF3, ZNF384
Column: v1.xml-Table_1-FO_or_FO_family

Paper: PMC13344903
